Paper: PMC11583475
Gene lists read by software from the paper's tables and supplementary files (Rummagene). Names were converted to human gene symbols, whatever the organism studied; row order is not kept.

Column: v1.xml-Table_1-Gene
Genes (5): GAPDH, IL13, IL4, IL5, TNF
